Source: Rummagene, which extracts columns of genes from supplementary tables. Genes are given as human symbols even where the study used another organism, and not in the table's order.

Genes (7): SPP1, PYURF, HERC3, CCSER1, NAP1L5, LCORL, PKD2
Column: animals-14-01928.nxml-Table_2-Gene

Paper: PMC11240672
